Paper: PMC7968449
Gene lists read by software from the paper's tables and supplementary files (Rummagene). Names were converted to human gene symbols, whatever the organism studied; row order is not kept.

Column: 8831948.f4.txt--name; 8831948.f4.txt--shared_name
Caption: File S4: the topological characteristics of all DEG nodes in the PPI network for the significant blue module of GSE77459 dataset  Click here for additional data file
Genes (877): ABCB6, ABCE1, ABL1, ACAT1, ACBD3, ACO1, ACTB, ADAMTS10, ADCYAP1, ADGRA3, ADRM1, AGL, AHR, AIRIM, AJUBA, ALG13, ALG3, ALK, AMBRA1, AMFR, AMOT, AMT, ANKRD13A, ANKRD13D, APBB1IP, APC, APP, AREG, ARHGAP32, ARL1, ARMC8, ARMCX3, ARNT, ARSL, ARV1, ASB11, ASB3, ASB6, ASCL4, ATG5, ATP1A3, ATP5F1C, ATP5PB, ATP6V0B, ATP6V1B1, AUP1, AURKA, BAG1, BAG3, BCAN, BCAR1, BCAR3, BCAT1, BCL2L11, BCLAF1, BCORL1, BDH1, BIRC6, BLOC1S6, BMERB1, BMF, BMI1, BMX, BSCL2, CALCOCO2, CALM1, CALM3, CALU, CAMK1D, CAND1, CAPN2, CASP10, CASP3, CASQ2, CASZ1, CBL, CCDC136, CCDC138, CCDC69, CCDC85B, CCL5, CCNDBP1, CCT3, CCT7, CD151, CD200, CD200R1, CD28, CD2AP, CD44, CDC37, CDC42, CDC5L, CDK5RAP3, CDKN2C, CDR2, CEP126, CEP131, CEP250, CEP43, CEP44, CEP70, CEP72, CEP85, CERK, CERS2, CFAP206, CHD3, CHPT1, CIAO1, CIP2A, CLASP2, CLEC11A, CLEC12A, CLIC4, CLK3, CLPTM1, CNOT1, CNOT10, CNOT11, CNOT12, CNOT2, CNOT3, CNOT6, CNOT6L, CNOT7, CNOT8, CNOT9, CNPY3, CNTROB, COASY, COL1A1, COX16, CPEB4, CPSF7, CRBN, CRCP, CREB3L3, CREBBP, CRIP2, CRK, CRKL, CRMP1, CRP, CSNK1E, CSPG4, CTBP1, CTNNAL1, CTNNBL1, CUL1, CUL3, CUL5, CUL7, DCN, DCPS, DCTN2, DCUN1D1, DDI2, DDX21, DDX23, DDX41, DEFB1, DGCR6, DHCR7, DHX16, DIRAS3, DLG1, DLG4, DNAJB8, DNAJC11, DNMT1, DNMT3B, DNPEP, DOCK1, DOCK10, DOLK, DPP9, DRC5, DTNBP1, DUS3L, DVL3, DYNC1I2, DYNLT1, E2F1, E2F2, E2F4, EAF1, ECPAS, ECT2, EDRF1, EEF1A1, EEF1AKMT1, EEF2K, EFEMP2, EFS, EFTUD2, EGFR, EGR1, EID1, EID2, EID2B, EID3, EIF1B, EIF2A, EIF4ENIF1, EIF5, ELAVL1, ELN, ELOB, ELOC, ELP1, ELP6, EMG1, EP300, EPAS1, EPB41L3, EPN1, EPS8, ERBB4, ERBIN, ERGIC1, ERGIC2, ERGIC3, ERH, ESR1, ESR2, ESS2, EXOSC2, EXOSC5, EXOSC6, EXOSC9, EXT1, EZH2, FAM131C, FAM170A, FANCC, FAR2, FAS, FASLG, FBL, FBXO25, FBXW4, FBXW7, FDXR, FES, FHL2, FKBP6, FKBP8, FLVCR1, FN1, FOXH1, FOXJ2, FRA10AC1, FSD2, FUBP3, FUT8, FXR2, FXYD6, FYB1, FYN, GABARAP, GABARAPL1, GABARAPL2, GABPA, GAR1, GDF9, GET1, GET3, GID4, GID8, GK, GKAP1, GLMN, GLP1R, GMPR2, GOLGA2, GOLGA4, GPAT4, GPKOW, GRB2, GRN, GSDME, GSK3A, GSK3B, GSN, GTF2F1, HADH, HAND1, HAPLN1, HAX1, HBEGF, HCK, HDAC11, HDAC4, HDAC5, HDAC6, HDAC7, HDAC8, HEATR1, HECW2, HELZ, HEXIM2, HIF1A, HLA-C, HMBOX1, HNRNPU, HOMER3, HOPX, HSP90AA1, HSP90AB1, HSPA4, HSPA5, HSPA8, HSPD1, HUS1, HUWE1, HYOU1, ID1, ID2, ID3, IFFO1, IGF2BP2, IK, IKBKE, IKZF1, IKZF3, IL1A, IL32, INPPL1, INSIG2, IQCB1, IRAK3, IRF3, IRS4, ITCH, ITGAV, ITGB1BP1, JUN, KAT5, KDM1A, KDM8, KIAA0753, KIF13A, KIF5B, KIF7, KIFBP, KIRREL1, KLK7, KPNB1, KRAS, KRT31, KRT40, KRTAP10-3, KRTAP10-5, KRTAP10-7, KRTAP10-8, KRTAP10-9, KRTAP4-2, KRTAP5-9, LAMTOR5, LATS1, LATS2, LAX1, LCK, LDHD, LENG1, LMBRD2, LMNA, LPAR6, LPXN, LRRC1, LRRC23, LRRC46, LUC7L2, LURAP1, LYN, LYSMD1, LYST, LZTS2, MAEA, MAGEA11, MAGEA12, MAGEA6, MAP1LC3B, MAP1LC3C, MAP3K1, MAP3K20, MAP3K7, MAPK14, MAPK8, MAPKBP1, MAPRE2, MATN1, MATN2, MATN3, MATN4, MBOAT7, MBP, MDM2, MEN1, MEOX2, MESP2, MFAP1, MFAP3, MIA3, MIER2, MKLN1, MKRN2, MLLT6, MMP1, MMP14, MMP7, MMP9, MND1, MOB1A, MOB1B, MORN4, MOV10, MPG, MRPL4, MSC, MSH2, MTFP1, MTIF2, MTUS2, MUS81, MYBBP1A, MYC, MYF6, MYOG, NAE1, NAGK, NANOS2, NAT2, NCK1, NCOA7, NCOR1, NCR3LG1, NCSTN, NDC1, NDN, NEDD4, NEDD4L, NEDD8, NEDD9, NEFL, NEUROD1, NEUROG3, NFKBIA, NGF, NGFR, NHERF2, NLRP5, NME2, NOLC1, NONO, NOS2, NOTCH1, NPHP1, NPM3, NR2F2, NRF1, NSMCE4A, NTRK1, NUBP1, NUCB1, NUCB2, NUCLEOLIN, NUP62, NXF1, NYNRIN, OBSL1, OFD1, OLIG3, OOSP2, OSBPL5, OSGIN1, P4HA3, PAAF1, PAK2, PAM16, PARL, PATJ, PAWR, PAX2, PCGF1, PCGF3, PCK1, PCM1, PCYT2, PDE4DIP, PDHB, PDK1, PDPK1, PEAK1, PFDN1, PFN2, PGAM5, PGAP4, PHC2, PHGDH, PHKG2, PIBF1, PIGU, PIK3R1, PJA1, PKD1, PKIA, PKM, PKP4, PLAAT4, PLCD3, PLG, PLK1, PLPP3, PNMA2, POMP, POMT2, POT1, PPFIA1, PPP1CA, PPP1CC, PPP1R15A, PPP2R5E, PPP4R3A, PRDX6, PREPL, PRKACA, PRKAR1A, PRKAR1B, PRKAR2A, PRKAR2B, PRKN, PRKX, PRMT6, PROSER2, PRPF19, PRPF6, PRSS23, PSEN2, PSMA1, PSMA2, PSMA3, PSMA4, PSMA5, PSMA6, PSMA7, PSMA8, PSMB1, PSMB10, PSMB2, PSMB3, PSMB4, PSMB5, PSMB6, PSMB7, PSMB8, PSMB9, PSMC1, PSMC2, PSMC3, PSMC4, PSMC5, PSMC6, PSMD1, PSMD11, PSMD12, PSMD13, PSMD14, PSMD2, PSMD3, PSMD4, PSMD5, PSMD6, PSMD7, PSMD8, PSME1, PSME2, PSME3, PSME4, PSMF1, PSMG1, PSMG2, PSMG3, PTBP3, PTF1A, PTK2, PTK2B, PTN, PTPMT1, PTPN1, PTPN11, PTPN12, PTPN14, PTPRA, PTPRF, PTPRH, PUM1, PXMP2, PXN, RAB1A, RAB3GAP1, RACK1, RAD21, RAD23A, RAD23B, RALYL, RAN, RANBP10, RANBP2, RANBP9, RAPGEF1, RASSF1, RASSF3, RASSF4, RASSF5, RASSF6, RBM10, RBM14, RBM23, RBM4, RBX1, RCN2, RER1, RHOJ, RIGI, RIN3, RIOK3, RMND5A, RNASEL, RNF113A, RNF135, RNF2, RPGRIP1, RPL36A, RPL38, RPRD1B, RPS11, RPS27, RPS7, RUNX1, RUNX1T1, RUVBL2, RYBP, RYK, S100A8, S100A9, SAFB2, SAP18, SAV1, SCN2B, SEC16A, SEC23A, SEC61A1, SEMG1, SERPINA1, SERPINE2, SERPINH1, SERTAD3, SETDB1, SFN, SFPQ, SFXN5, SGF29, SGK3, SGPP1, SH2D2A, SH2D3A, SH2D3C, SH3KBP1, SHMT2, SIRT1, SIRT2, SIRT7, SKIL, SKP1, SLC16A13, SLC25A17, SLC25A46, SLC25A5, SLC26A2, SLC30A9, SLC38A10, SLC4A1AP, SLX1A, SLX1B, SLX4, SMAD2, SMAD3, SMAD6, SMARCA5, SMU1, SNF8, SNIP1, SNRPA1, SNTA1, SNTB1, SNTB2, SNW1, SOCS6, SOX10, SOX2, SOX8, SPG21, SPP1, SPTAN1, SQSTM1, SRC, SRCAP, SRCIN1, SRI, SRP14, SRPRB, SRSF1, SRSF10, SRSF11, SRSF3, SRSF5, SRSF7, SSR4, SSX2IP, STARD3, STAT5A, STK16, STK24, STK3, STK4, STOM, STRN3, STX10, STX11, STX12, STX3, STX6, STX7, SUMO2, SUPT16H, SUPT5H, SUPT6H, SUZ12, SYNPO, SYVN1, TACC3, TAF4, TAL1, TAL2, TAOK1, TBK1, TBP, TCEA1, TCF12, TCF21, TCF23, TCF3, TCF4, TCTN3, TERF1, TEX29, TFIP11, TFPI, TGFB1, THOC1, THRAP3, THRSP, TMCC2, TMEM17, TMEM184B, TMEM186, TMEM192, TMEM216, TMEM223, TMEM33, TMEM87A, TNFRSF1B, TNFSF11, TNIK, TNK2, TNPO1, TNPO2, TNRC6A, TNRC6B, TNS1, TNS2, TNS3, TOE1, TOP1, TOP2B, TP53, TP63, TP73, TPM3, TPR, TRA2A, TRAF2, TRAF6, TRIM28, TRIM33, TRIM72, TRIP6, TRMT6, TSEN34, TSNAX, TSSC4, TTC14, TTC39B, TUBA4A, TUBB6, TUBGCP2, TUBGCP3, TULP3, TWIST2, U2AF1, U2AF2, UBA1, UBA2, UBA3, UBB, UBC, UBD, UBE2D2, UBE2I, UBE2N, UBE2V1, UBE3C, UBQLN2, UCHL5, UHRF2, UNK, USB1, USP14, USP43, USP7, UTRN, VAPB, VCL, VCP, VHL, VIM, VMP1, VPS11, VPS28, VPS51, VTI1B, VTN, WDR11, WDR18, WDR36, WNK2, WT1, WTAP, WTIP, WWOX, XAB2, XPO1, XPO5, YAF2, YBX1, YIPF3, YTHDC1, YTHDF1, YWHAE, YWHAG, YWHAH, YWHAZ, ZAP70, ZBTB1, ZBTB7B, ZC3H4, ZCCHC10, ZMAT3, ZNF205, ZNF24, ZNF326, ZNF404, ZNF830, ZWINT, ZYX

Column: DM2021-8831948.nxml--Gene_name
Caption: networks were constructed for these two selected significant coexpressed gene modules (blue module in GSE**7**)  The topological characteristics of the top 25 gene nodes in the PPI network of the green module within the GSE92681 datasetPSMA2IKBCAR1TCF12SAV1NDNERGIC3ASB3MMP7WT1DGCR14RIOK3DUS3LFAM74A4FAM74A6LRRC1PCYT2UBCBCORL1NCOA7STX10SGK3PRKXRNF135DFNA5
Genes (20): ADRB2, ARRB2, CASP8, CD247, EZH2, FOS, HIF1A, HLA-B, IFI16, IL7R, KPNA2, LGR4, LYN, MAP3K1, MNDA, MYO19, RPS9, SFN, UBC, UBD

Column: DM2021-8831948.nxml--Name
Genes (23): ASB3, BCAR1, BCORL1, DUS3L, ERGIC3, ESS2, GSDME, IK, LRRC1, MMP7, NCOA7, NDN, PCYT2, PRKX, PSMA2, RIOK3, RNF135, SAV1, SGK3, STX10, TCF12, UBC, WT1

Column: 8831948.f6.txt--name; 8831948.f6.txt--shared_name
Caption: File S6: the topological characteristics of all nodes in the ceRNA network  Click here for additional data file
Genes (204): ABCA1, ABCC3, ABRACL, ACSL4, ADAMTS1, ADM, ALDH1A2, APMAP, AQP1, ARHGDIB, ARRB2, ASPM, ATF3, ATP1B1, ATP2A3, B4GALT6, BATF, BCAT1, BID, BIRC5, BTG2, BUB1B, C3, CBX7, CCN1, CD109, CD37, CD44, CD69, CDC42EP1, CENPP, CMBL, COL12A1, COL4A1, CRABP2, DHFR, DSP, DUSP1, EDIL3, EFEMP1, EFHD2, EFNA5, EGR1, EPDR1, ERBB4, EZH2, FGFR2, FIGNL1, FOS, FOSB, G2E3, GFRA1, GK, GPNMB, HAMP, HAS2, HIF1A, HOOK1, IBSP, ICAM1, ICAM2, IL13RA1, IL1A, IL6R, IRF4, ITGA2, ITPR3, JUNB, KIAA0040, KIF5C, KIT, KLF2, KPNA2, L3MBTL3, LCP1, LGR4, LMNB1, LRBA, LTBP1, LYN, LYPD6, MACROH2A1, MAP3K8, MAP7D2, MCAM, MCL1, MCM10, MFHAS1, MPZL2, MSH2, MT1G, MXD1, MYO19, MYO1G, NABP1, NAMPT, NETO2, NEURL1B, NF1, NIBAN1, NR1D1, NR1D2, NR4A1, NR4A2, NRM, NUAK2, NUSAP1, OLFM2, OSBPL3, OSMR, OSR2, PAPPA, PARVG, PCDH10, PDE7A, PDE8B, PDPN, PEG10, PER1, PER3, PEX5, PGF, PIK3CD, PIM1, PIM2, PKIB, PKN3, PLAU, PLAUR, PMAIP1, PNP, POM121C, PPARGC1A, PRCP, PRKAA2, PROX1, PSD4, PTAFR, PTGS2, PXDN, RAB31, RGS16, RGS2, ROR1, RRM2, SAMSN1, SAT1, SEL1L3, SEMA4D, SFN, SGK1, SH3GL2, SHANK3, SHCBP1, SIK1, SKA3, SLC25A37, SLC27A1, SLC2A3, SLC7A5, SLCO5A1, SNAP91, SNRPF, SOCS3, SOD2, SORL1, SPCS3, SRGN, STAG2, STRIP2, STXBP2, SULF2, SYK, SYT1, TACSTD2, TAGLN, TAP2, TBC1D3H, TFPI2, TGM2, THBS1, THRA, TIMCC, TM4SF1, TOP2A, TPBG, TPD52, TRIB1, TSPAN13, UBAC2, UCP2, UNC119B, UTY, VLDLR, WARS1, WAS, XBP1, ZFP36, ZKSCAN2, ZNF142, ZNF385A, ZNF607, ZNF704, ZNF711

Column: 8831948.f3.txt--name; 8831948.f3.txt--shared_name
Caption: File S3: the topological characteristics of all nodes in the TF-DEG interaction network  Click here for additional data file
Genes (1583): A4GNT, ABCA1, ABCC3, ABCC9, ABHD16B, ABI3, ABL1, ACADL, ACADVL, ACAP1, ACKR1, ACOT6, ACP5, ACSL1, ACSL4, ACSL5, ACTA2, ADA, ADA2, ADAMDEC1, ADAMTS1, ADAMTS5, ADAMTS7, ADCY4, ADGRE1, ADGRE2, ADGRF5, ADGRG2, ADGRG3, ADGRL4, ADM, ADRB2, AHR, AHSP, AIF1, AIG1, AIM2, AKR1C1, AKR1C2, ALAS2, ALDH1A2, ALOX5, ALOX5AP, AMBN, ANGPT2, ANKRD22, ANKS1B, ANLN, ANO5, ANPEP, AOAH, AOC2, AP2B1, APBB1IP, APC, APEX1, APLNR, APOBEC3A, APOBEC3H, APOBR, APOC1, APOD, APOE, APOL1, AQP1, AQP9, AR, ARAP2, AREG, ARHGAP11A, ARHGAP25, ARHGAP30, ARHGAP9, ARHGDIB, ARHGEF15, ARID5B, ARMH4, ARNT, ARRB2, ASIP, ASPM, ASXL1, ATF1, ATF2, ATF3, ATF4, ATF5, ATF6, ATF7, ATM, ATP1A2, ATP1B1, ATP1B2, ATP2A3, ATP6V0A4, ATP6V0D2, ATRX, B4GALT6, BABAM2, BACH1, BACH2, BANK1, BARX1, BARX2, BATF, BAX, BAZ1A, BCAT1, BCL2A1, BCL3, BCL6, BDNF, BEND6, BID, BIK, BIN2, BIRC3, BIRC5, BMAL1, BMAL2, BMP5, BPTF, BRCA1, BRIP1, BTBD8, BTG2, BTK, BTLA, BTN1A1, BUB1B, C10orf53, C12orf42, C14orf39, C1orf162, C1orf53, C2, C2CD4B, C3, C3AR1, C3orf52, C4A, C4B, C5AR1, C5orf63, CABCOCO1, CACNB4, CADM3, CALB1, CALCA, CALCRL, CALML6, CAPG, CARD16, CASP10, CASP5, CASP8, CASQ2, CATSPERT, CBFB, CBLN2, CBX7, CCDC146, CCDC178, CCDC42, CCDC69, CCL17, CCL18, CCL2, CCL20, CCL21, CCL22, CCL23, CCL24, CCL3, CCL3L3, CCL4, CCL4L2, CCL5, CCL7, CCN1, CCR1, CCR2, CCR3, CCR4, CCR7, CCRL2, CD109, CD14, CD163, CD163L1, CD180, CD1D, CD2, CD226, CD247, CD27, CD274, CD300A, CD300LF, CD37, CD38, CD3D, CD3E, CD3G, CD44, CD48, CD53, CD68, CD69, CD72, CD79A, CD80, CD84, CD86, CD93, CD96, CD99L2, CDA, CDC42EP1, CDC5L, CDH12, CDH19, CDH5, CDKL4, CDKN3, CDX1, CDX2, CEACAM1, CEACAM3, CEBPA, CEBPB, CEBPD, CEBPE, CEBPZ, CENPP, CENPU, CFAP43, CFB, CFI, CFP, CGNL1, CH25H, CHAC1, CHD4, CHI3L1, CHI3L2, CHP2, CHRDL1, CHRDL2, CHRM2, CHRM3, CHRNA4, CHST11, CHST15, CIART, CIBAR2, CIITA, CITED2, CKAP2L, CLC, CLDN5, CLEC10A, CLEC14A, CLEC2B, CLEC4A, CLEC4C, CLEC4D, CLEC7A, CLGN, CLIC2, CLOCK, CLSPN, CLVS2, CLXN, CMBL, CMKLR1, CMTM2, CNMD, CNN1, CNTFR, CNTN1, CNTN3, CNTN4, CNTN6, CNTNAP4, COG8, COL10A1, COL11A1, COL12A1, COL13A1, COL14A1, COL15A1, COL21A1, COL23A1, COL25A1, COL4A1, COLEC11, COP1, CORO1A, COXFA4L3, CPA3, CPVL, CR1L, CRABP1, CRABP2, CREB1, CREB3, CREB5, CREBBP, CREM, CRISPLD1, CRTC1, CRYM, CSF2RA, CSF2RB, CSF3, CSF3R, CSRNP1, CST7, CSTA, CTCF, CTLA4, CTNNA3, CTNNB1, CTSD, CTSH, CTSS, CUBN, CUX1, CXCL1, CXCL10, CXCL11, CXCL13, CXCL2, CXCL3, CXCL5, CXCL6, CXCL8, CXCL9, CXCR1, CXCR2, CXCR3, CXCR4, CYBB, CYP1A1, CYP2S1, CYP4A11, CYTIP, DAND5, DAPP1, DAZ1, DAZ3, DBP, DCHS2, DCXR, DDB2, DDIT3, DEF6, DEK, DENND1C, DEPP1, DERL3, DHFR, DHRS2, DHRS9, DIPK2B, DKK2, DLGAP1, DLGAP5, DLX1, DLX4, DLX5, DMRTA1, DNAJC5B, DNMT1, DOC2B, DOCK2, DOCK8, DOK2, DPEP2, DPH1, DPP4, DPP6, DPP9, DPT, DPYS, DR1, DRAXIN, DSG3, DSP, DUSP1, DUSP2, DUSP5, DYSF, E2F1, E2F2, E2F3, E2F4, E2F5, E2F6, EAF2, EBF1, ECM2, ECSCR, EDIL3, EDN1, EDNRA, EFEMP1, EFHD2, EFNA5, EFNB2, EGR1, EGR2, EGR3, EGR4, EHMT2, ELF1, ELF2, ELF3, ELF4, ELK1, ELK3, ELK4, ELMO1, EN1, ENAM, ENPP5, EOMES, EP300, EPAS1, EPDR1, EPHX3, ERBB4, EREG, ERG, ESR1, ESR2, ESRRA, ETS1, ETS2, ETV4, ETV5, ETV7, EVI2B, EVX1, EYA1, EZH2, FABP1, FABP4, FAM110A, FAM133A, FAM161A, FAM181A, FAM20A, FAP, FBLN5, FBXO32, FBXW10, FCAR, FCER1G, FCGR1A, FCGR2A, FCGR2B, FCGR3A, FCMR, FCN1, FCN3, FCRL2, FCRL5, FERMT3, FEV, FFAR2, FGD2, FGF9, FGFR2, FGL2, FGR, FHAD1, FHL5, FIBIN, FIGNL1, FILIP1L, FIRRM, FLI1, FMNL1, FMO3, FOS, FOSB, FOSL1, FOSL2, FOXA1, FOXA2, FOXC1, FOXD1, FOXD2, FOXD3, FOXF1, FOXF2, FOXI1, FOXJ1, FOXJ2, FOXL1, FOXM1, FOXO1, FOXO3, FOXO3B, FOXO4, FOXP2, FOXP3, FOXQ1, FPR1, FPR2, FPR3, FREM1, FTCD, FTH1, FXYD5, FYB1, G0S2, G2E3, GABPA, GABPB1, GABRG1, GADD45B, GAGE2C, GALNT6, GAP43, GAR1, GAS2L2, GATA1, GATA2, GATA3, GATA4, GATA6, GBP1, GBP3, GBP5, GBX2, GCGR, GCH1, GCM1, GFI1, GFRA1, GGTLC2, GHR, GHRH, GHRHR, GIMAP4, GIMAP7, GIMAP8, GINS3, GJA4, GJA5, GJC3, GK, GLI1, GLI2, GLIPR1, GLIPR1L2, GLRX, GLUD2, GMIP, GNLY, GPCPD1, GPNMB, GPR171, GPR174, GPR183, GPR37, GPR39, GPR4, GPR65, GPR78, GPR84, GREB1L, GREM1, GRIA1, GRIK3, GRM7, GRPR, GSC, GSTA1, GTF2I, GTF3A, GZMA, GZMB, GZMK, H2AC8, H3C11, H3C2, H3C4, H3C8, H4C14, H4C3, H4C4, H4C7, HAMP, HAND1, HAPLN1, HAPLN3, HAS2, HBA2, HBD, HBG2, HBM, HBP1, HBQ1, HCAR2, HCAR3, HCK, HCLS1, HCST, HDAC1, HDAC11, HDAC2, HDAC3, HDAC4, HDAC5, HDAC7, HDAC9, HEMGN, HEY1, HEY2, HHEX, HIF1A, HIF3A, HIPK2, HIVEP2, HLA-B, HLA-DMA, HLA-DMB, HLA-DOA, HLA-DOB, HLA-DPB1, HLA-DQA1, HLA-DQA2, HLA-DQB1, HLA-DQB2, HLA-DRA, HLA-DRB3, HLA-DRB4, HLF, HLTF, HMGA1, HMGA2, HMGB2, HMGN1, HMOX1, HMX3, HNF1A, HNF1B, HNF4A, HNF4G, HNRNPD, HOOK1, HOPX, HOXA1, HOXA10, HOXA11, HOXA3, HOXA5, HOXA9, HOXB1, HOXB2, HOXB7, HOXC13, HOXC8, HOXD3, HPGD, HPGDS, HPR, HPSE, HR, HS3ST2, HSF1, HSF2, HSF4, HSH2D, HTATIP2, HTR1F, HTRA4, HUWE1, IBSP, ICAM1, ICAM2, ICOS, IDO1, IFI16, IFI30, IGF1R, IGFBP1, IGFBP4, IGFL1, IGFLR1, IGSF6, IK, IKBKB, IKZF1, IKZF3, IL10, IL10RA, IL13RA1, IL16, IL18, IL18RAP, IL1A, IL1B, IL1R2, IL1RN, IL2RG, IL32, IL36B, IL3RA, IL6, IL6R, IL7R, ILF3, ING2, ING4, INHBA, INPP5D, IRF1, IRF2, IRF3, IRF4, IRF5, IRF7, IRF8, IRF9, ITGA11, ITGA2, ITGA8, ITGAL, ITGAM, ITGAX, ITGB2, ITLN1, ITPR3, JAK2, JAML, JARID2, JCHAIN, JDP2, JUN, JUNB, JUND, KCNA3, KCNA4, KCNE2, KCNF1, KCNH5, KCNIP3, KCNJ15, KCNN3, KCNQ2, KCTD16, KDM2A, KHDRBS1, KHDRBS2, KIAA0040, KIAA1958, KIF20A, KIF5C, KIT, KLF1, KLF10, KLF11, KLF12, KLF13, KLF16, KLF2, KLF3, KLF4, KLF5, KLF6, KLF8, KLF9, KLHDC7B, KLHL35, KLHL6, KLRB1, KNL1, KPNA2, KRT14, KRT6C, KYNU, L3MBTL3, LAIR1, LAIR2, LAMP3, LAPTM5, LAT, LAT2, LAX1, LBP, LCP1, LCP2, LCTL, LEF1, LEP, LETM2, LGALS2, LGR4, LIF, LILRB1, LILRB2, LILRB3, LILRB4, LIMD1, LIME1, LIPG, LIPN, LIPT2, LITAF, LIX1, LMNB1, LMO2, LMOD2, LMX1B, LOXL1, LPXN, LRBA, LRG1, LRRC10B, LRRC15, LRRC17, LRRC25, LRRC32, LRRC70, LRRFIP1, LRRN3, LRRTM2, LRRTM3, LSP1, LST1, LTB, LTBP1, LY86, LY96, LYL1, LYN, LYPD6, LYZ, MACROH2A1, MAF, MAFK, MAGEE1, MAML1, MAP2K6, MAP3K1, MAP3K8, MAP4K1, MAP7D2, MASP1, MAX, MAZ, MBD1, MBD2, MCAM, MCEMP1, MCHR2, MCL1, MCM10, MCOLN2, MCOLN3, MCTP1, MCTP2, MCUB, MECOM, MECP2, MED15, MEDAG, MEF2A, MEF2C, MEF2D, MEFV, MEIS1, MEN1, MEPE, MEST, METRNL, MFHAS1, MIA3, MICAL1, MITF, MLKL, MMP13, MMP2, MMP20, MMP26, MMP7, MMP9, MMRN1, MNDA, MOXD1, MPEG1, MPPED2, MPZ, MPZL2, MPZL3, MRPL36, MRTFA, MS4A1, MS4A6A, MS4A7, MSC, MSH2, MSR1, MSX2, MT1G, MTA1, MTF1, MTR, MUCL1, MUSK, MXD1, MYB, MYBL1, MYC, MYCN, MYL3, MYL7, MYO19, MYO1F, MYO1G, MYOD1, MZB1, MZF1, NAB2, NAE1, NAIP, NAMPT, NANOG, NANOS2, NAP1L2, NBEAL2, NCF2, NCF4, NCKAP1L, NCOA1, NCOA3, NCOA6, NDUFS3, NEK2, NELFA, NETO2, NEURL1B, NEUROG1, NEUROG3, NF1, NFAM1, NFAT5, NFATC1, NFATC2, NFATC3, NFATC4, NFE2, NFE2L1, NFE2L2, NFIA, NFIC, NFIL3, NFIX, NFKB1, NFKB2, NFKBIA, NFYA, NFYB, NFYC, NIBAN1, NIPSNAP3B, NKG7, NKX2-2, NKX2-3, NKX2-5, NKX3-1, NKX6-1, NLGN1, NLRC4, NLRC5, NLRP12, NLRP7, NNMT, NOD2, NOS3, NOTCH3, NPAS2, NPL, NPM1, NPY1R, NPY5R, NR0B2, NR1D1, NR1D2, NR1H2, NR1H3, NR1H4, NR1I2, NR2C1, NR2C2, NR2F1, NR2F2, NR3C1, NR3C2, NR4A1, NR4A2, NR4A3, NR5A2, NRF1, NRGN, NRIP3, NRM, NRXN1, NUAK2, NUDT11, NUSAP1, OASL, OBP2A, ODAD1, OGN, OLFM2, OLFML1, OLIG1, OLR1, OPLAH, OR2B3, ORM2, OSBPL3, OSCAR, OSM, OSMR, OSR2, OTOP1, OTX2, P2RX1, P2RY10, PALMD, PAPLN, PAPPA, PARM1, PARP1, PARP15, PARVG, PATZ1, PAX3, PAX5, PAX6, PBX1, PBX2, PCDH10, PCDH17, PCDH19, PCDH7, PCDHB5, PCLAF, PCLO, PCSK2, PDE7A, PDE8B, PDLIM2, PDPN, PDX1, PDZRN4, PEG10, PELP1, PER1, PER3, PEX11A, PEX5, PF4, PF4V1, PGF, PGR, PHB2, PHGDH, PI3, PIAS2, PIEZO2, PIK3AP1, PIK3C2B, PIK3CD, PIK3CG, PIK3R5, PILRA, PIM1, PIM2, PIPOX, PKDREJ, PKIB, PKIG, PKN3, PKNOX1, PKP3, PLA2G2D, PLA2G7, PLAAT1, PLAAT5, PLAC8, PLAGL2, PLAU, PLAUR, PLCB2, PLCG2, PLEK, PLEK2, PLK3, PLPP2, PLPP4, PLPPR5, PLVAP, PLXNC1, PMAIP1, PML, PNP, POM121C, POU1F1, POU2AF1, POU2F1, POU2F2, POU3F1, POU3F2, POU4F1, POU5F1, PPARA, PPARD, PPARG, PPARGC1A, PPBP, PPEF1, PPP1R14A, PPP1R3G, PRAG1, PRCP, PRDM1, PRDM11, PRDM14, PRDM2, PREB, PRKAA2, PRKAG2, PROK2, PROX1, PRR15, PRRX2, PSD4, PSG1, PSTPIP2, PTAFR, PTGER4, PTGR1, PTGS1, PTGS2, PTK7, PTMA, PTPN2, PTPN22, PTPN6, PTPRB, PTPRC, PTPRCAP, PTPRE, PTPRO, PXDN, PXDNL, PYHIN1, QPCT, RAB31, RAC2, RANBP3L, RARA, RARB, RARG, RASAL3, RASD1, RASEF, RASGRF1, RASGRP1, RASGRP3, RASSF6, RASSF9, RB1, RBL1, RBL2, RBMX, RBPJ, RCSD1, REL, RELA, RELB, REST, RFX1, RFX2, RFX3, RFX4, RFX5, RFXANK, RFXAP, RGN, RGS1, RGS16, RGS2, RGS4, RGS7BP, RGS9, RHCE, RHEX, RHOG, RHOH, RHPN2, RIBC2, RIMBP2, RIPK3, RIPOR2, RIPPLY2, RMI2, RNASE2, RNASE6, RNASEH2A, ROBO2, ROR1, RORA, RPS9, RREB1, RRM2, RSPO2, RUNX1, RUNX2, RUNX3, RXRA, S100A12, S100A8, S100A9, S100P, S100Z, S1PR4, SAA1, SAA2, SAA4, SAMSN1, SASH3, SAT1, SATB1, SATB2, SAXO2, SCARA5, SCN9A, SCO2, SDS, SECTM1, SEL1L3, SELE, SELL, SELP, SELPLG, SEMA3D, SEMA4A, SEMA4D, SEMA6B, SERPINA1, SERPINA3, SERPINC1, SERPINE1, SETBP1, SFN, SFRP4, SGIP1, SGK1, SH3BP2, SH3GL2, SHANK3, SHCBP1, SHISA6, SIGLEC10, SIGLEC14, SIGLEC7, SIGLEC9, SIK1, SIRPA, SIRT1, SKA3, SKAP1, SLA, SLA2, SLAMF6, SLAMF8, SLC10A4, SLC11A1, SLC12A5, SLC13A5, SLC14A1, SLC16A10, SLC16A6, SLC16A7, SLC22A12, SLC25A37, SLC27A1, SLC2A3, SLC37A2, SLC38A11, SLC38A4, SLC4A10, SLC6A1, SLC6A14, SLC7A10, SLC7A5, SLC8A3, SLC9B2, SLCO5A1, SLIT2, SLITRK1, SLPI, SMAD1, SMAD2, SMAD3, SMAD4, SMAD7, SMARCA1, SMARCA4, SMARCB1, SMIM24, SNAI1, SNAI2, SNAP91, SNRPF, SNX10, SNX20, SOCS3, SOD2, SORL1, SOX10, SOX18, SOX2, SOX4, SOX5, SOX9, SP1, SP100, SP140, SP2, SP3, SP4, SPACA9, SPATA18, SPATA22, SPATC1, SPC25, SPCS3, SPDEF, SPI1, SPIB, SPN, SPON1, SPP1, SPRR1A, SPRR2E, SPTSSB, SPZ1, SQOR, SREBF1, SREBF2, SRF, SRGN, SRPX2, SRY, SSX2, ST6GAL1, ST6GALNAC5, ST8SIA4, ST8SIA6, STAB1, STAC, STAG2, STAMBPL1, STAP1, STAT1, STAT2, STAT3, STAT4, STAT5A, STAT5B, STAT6, STEAP1, STEAP4, STK10, STK33, STRIP2, STX11, STXBP2, SUGP1, SULF2, SULT1B1, SULT1C4, SYBU, SYDE2, SYK, SYN1, SYT1, SYT2, SYT3, SYTL3, TACC3, TACR1, TACSTD2, TAGAP, TAGLN, TAL1, TAP2, TASL, TBC1D2, TBP, TBPL1, TBX21, TBX22, TBX5, TBXAS1, TC2N, TCEA3, TCF3, TCF4, TCF7, TCF7L2, TCFL5, TDO2, TEAD1, TEAD4, TEF, TEK, TENT5C, TES, TET1, TFAP2A, TFAP2B, TFAP2C, TFAP4, TFCP2, TFDP1, TFE3, TFPI2, TGIF1, TGM2, THBS1, THEMIS, THEMIS2, THRA, TIAL1, TIFAB, TIGIT, TIMCC, TIMP4, TLR10, TLR2, TLR8, TLX1, TLX2, TM4SF1, TM4SF19, TMC8, TMEM154, TMEM156, TMEM177, TMEM185A, TMEM229A, TMEM273, TMEM71, TMF1, TMSB15A, TNC, TNF, TNFAIP2, TNFAIP3, TNFAIP6, TNFAIP8, TNFRSF10C, TNFRSF17, TNFRSF1B, TNFRSF21, TNFSF10, TNFSF13B, TNFSF8, TNR, TOP2A, TOX3, TP53, TP63, TP73, TPBG, TPD52, TPSAB1, TPSB2, TRAF3IP3, TRAPPC5, TRDN, TREM1, TRERF1, TRHDE, TRIB1, TRIM28, TRIM63, TSGA13, TSPAN13, TSPAN8, TSPEAR, TSSK3, TWIST1, TWIST2, TXLNB, UBAC2, UBD, UBL4B, UBL7, UCP2, UHRF1, UNC119B, UNC13D, UNC5C, UNC5D, UNC80, USF1, USF2, USH1C, USP51, UTY, VAMP8, VAV1, VDR, VEZF1, VGLL2, VHL, VIT, VLDLR, VNN1, VNN2, VPREB3, VSIR, VSX2, VWC2, VWF, WARS1, WAS, WDFY4, WDR72, WIPF3, WNT11, WT1, WWP1, WWTR1, XBP1, XCR1, XKR9, XRCC5, XYLT1, YBX1, YBX3, YY1, ZBP1, ZBTB16, ZBTB42, ZBTB6, ZBTB7A, ZCCHC4, ZEB1, ZFHX3, ZFP36, ZIC1, ZIC2, ZIC3, ZKSCAN2, ZMYND11, ZNF142, ZNF143, ZNF148, ZNF202, ZNF263, ZNF300, ZNF385A, ZNF385D, ZNF423, ZNF491, ZNF607, ZNF688, ZNF704, ZNF711, ZSCAN1

Column: 8831948.f2.txt--name; 8831948.f2.txt--shared_name
Caption: File S2: the topological characteristics of all nodes in the DElncRNA-DEG interaction network  Click here for additional data file
Genes (77): ACADVL, ATP6V0A4, BATF, BID, BTN1A1, CALCA, CASP5, CBX7, CCL17, CCR2, CD163L1, CD44, CD72, CD99L2, CFP, CLEC4E, CLEC7A, CSF2RA, CT47A2, CYTIP, DPP4, DPP9, EZH2, FCGR2B, FYB1, GAP43, GAS2L2, GHRHR, GPR65, GRIK3, HCLS1, HLA-DPB1, HPSE, IBSP, IFI16, IKZF1, IL13RA1, IL36B, JAK2, KLF8, KPNA2, L3MBTL3, LETM2, LILRB1, MPZL2, MYL7, NABP1, NDUFS3, PAX3, PDE7A, PDLIM2, PHGDH, PIPOX, PLAUR, PRDM11, PTPN22, RHEX, RHOH, RPS9, SLC6A14, SMIM47, SP140, SRGN, SRPX2, STAMBPL1, SYBU, SYN1, SYT3, TBXAS1, TRAF3IP3, TSGA13, UBAC2, UBL7, UTY, VAV1, ZNF491, ZNF502
